Paper: PMC4647833
Source: Rummagene, which extracts columns of genes from supplementary tables. Genes are given as human symbols even where the study used another organism, and not in the table's order.

Column: srep16609-s5.xls-ToppGeneData_domain_interaction-GeneSymbol
Caption: Supplementary Dataset 4
Genes (90): ABCA4 ABL2 ADAMTS7 ADGRV1 AFF4 ANKRD26 ANO6 ATAD2 ATXN3 BRDT CACNA1G CAP1 CDH23 CELSR3 CFLAR CHD3 CHD9 CIBAR2 CMYA5 COL3A1 COL5A2 COL6A6 CWF19L2 DGKB DGKQ DNAH11 DNAH17 DNAH5 DOCK10 ELMOD1 GCNT2 HTR3C ITPR1 KCNA7 KIF7 KIR2DL3 KLHDC4 KRTAP4-3 KRTAP4-5 LGR5 LRCH3 LRRC43 LRRIQ3 MACC1 MEGF11 MMS19 MON1B MUC5B MYBBP1A MYCBP2 MYH15 MYO7A NBEAL1 NDOR1 NEB NES NUP160 OBSCN OR6C68 OR6C76 OTOP3 PARP4 PAXIP1 PCMTD1 PI4KA PLIN4 PRB2 PTPRS RBM23 RPS6KA6 RYR2 SBNO1 SHOC1 SLC4A9 SLC9B1 SPECC1 SPTBN5 SYT15 TEP1 TMEM131 TNIK TNPO2 TTN USP24 USP40 WDR72 WHR1 ZFHX3 ZMYND15 ZNF717

Column: srep16609-s2.xls-TableS1-Gene
Caption: Supplementary Dataset 1
Genes (34): ACTN2 AGK ANKRD1 CALM3 CALR3 CASQ2 CAV3 COX15 CSRP3 DES FHL1 FXN GLA JPH2 KLF10 LAMP2 MRPL3 MYH6 MYLK2 MYO6 MYOM1 MYOZ2 MYPN NEXN PDLIM3 PLN PRKAG2 RAF1 SLC25A3 SLC25A4 SRI TCAP TNNC1 VCL

Column: srep16609.nxml--Gene
Caption: novel mutations from other known disease genes in our HCM samples, as described below (**Table 2**)  Known HCM Genes Found in All Variants (7 patients)MYH7*ACTN2VCLJPH2PLNMYH6
Genes (5): ACTN2 JPH2 MYH6 PLN VCL
